Paper: PMC11325149
Source: Rummagene, which extracts columns of genes from supplementary tables. Genes are given as human symbols even where the study used another organism, and not in the table's order.

Column: ccr-24-0096_supplementary_table_s10_suppts10.pdf-0-id
Genes (29): ANO4, ARHGAP1, C1orf94, C2CD5, CLDN2, CLDN22, CLEC4F, EXT2, GDAP2, GPR119, HINFP, HTR1E, IFI27L1, MYMK, P2RX3, PDE3A, PKLR, RASSF2, RUNX1, SLFN12, SND1, SUN3, TACC2, TFAP2E, TREX2, TRIM44, VSIR, ZFTRAF1, ZNF57

Column: ccr-24-0096_supplementary_table_s10_suppts10.pdf-1-id
Genes (21): CEPT1, CERS2, CXorf58, CYP27C1, DNAJA2, EYA2, JADE1, KCTD19, MPST, MT1F, NDUFV3, PDCD5, PPP1R36, REEP2, SLC10A7, SLC7A1, SPACDR, THBS2, TM4SF19, TRMT9B, XYLB
